Paper: PMC4532242
Gene lists read by software from the paper's tables and supplementary files (Rummagene). Names were converted to human gene symbols, whatever the organism studied; row order is not kept.

Column: ijo-47-03-0867.nxml--Gene
Caption: of these genes were overexpressed whilst the remaining 29 were downregulated as shown in **Table I**  Candidate genes for CDDP in ESCC cellsRPTORJAK2LRP1OR512CNTNAP2 precursorProtein CASP isoformIL-6 precursorCAMKMTTRIM16LPDE8BDENND3ZFPM2UMODL1TRAV26-2CAMSAP2TNFSF4ASTN2KIAA0368RFX3 isoformAQP7GNA14OR1N2INTS9 isoformRNF19aTSHSD7BPTBP1MVB12BHEPHL1 precursorNELL1 isoformFHAD1PCDH7ROBO2 isoform/precursorRFPL3MICAL4LRRC38RAB3BSYT10
Genes (23): TNFSF4 RPTOR PTBP1 RAB3B ASTN2 RFPL3 ECPAS GNA14 SYT10 PDE8B CAMKMT LRP1 MVB12B LRRC38 ZFPM2 DENND3 PCDH7 JAK2 CAMSAP2 AQP7 OR1N2 UMODL1 FHAD1
